Paper: PMC8724634 (part 2 of 2)
Source: Rummagene, which extracts columns of genes from supplementary tables. Genes are given as human symbols even where the study used another organism, and not in the table's order.

Column: mmc9.xlsx-uniprot-ABCB5_JY_peptide-PG_Genes
Caption: Supplemental Table S9
Genes (2100): STRN4, KNTC1, USP9X, ICAM3, ARHGAP19, C19orf44, ATAT1, SRA1, PPP6R3, CIZ1, MNT, MPP2, UROD, FBXO42, BTG3, COG5, CRTC2, COPS8, POC1A, ZFYVE26, TEX2, EGLN1, SYNPR, TRIM37, IRF9, CSTF1, SBNO1, PRR14, EPG5, AP5Z1, CEP55, MELK, HDAC2, RIF1, C12orf43, PLXNB1, ATF7IP, PES1, MTSS2, PRDX3, SENP3, SOAT1, PROSER1, GTF3C2, SLC67A1, DNAJC15, BHLHE41, AP4M1, TIMM10B, SDF2L1, NDC1, BTBD3, SLC23A2, LTK, TNRC6B, IBTK, DDX1, ZNF598, MPHOSPH9, POLR1F, UCKL1, GTPBP1, SCAI, C15orf61, DIP2B, RNFT2, CARM1, GART, VMP1, SAE1, COMMD10, DOK1, TEP1, CENPF, WDR46, LRWD1, VPS35, SLC39A4, NAA20, RNF216, DENND4C, TRIM61, GPNMB, RAB11FIP1, PRKDC, SGSH, STXBP3, TRIM24, VPS13B, UGGT2, TIMM17B, SGK1, GPX1, NFKBIL1, EIF3F, WDR76, ZBED4, MED15, HIGD2A, OR6F1, ZC3H10, IDUA, ADD3, PRPF8, NUDT19, TMPRSS9, RPL12, MYO10, MAP1S, HIRA, LRRC26, COA7, NUP160, DRD5, EEPD1, PLEKHB2, HNRNPK, STRN3, ABCF1, RNF20, CLCN7, SYNRG, TPBG, ZNF496, ATP5MC3, HSPA4, IFT122, DNAH6, SUSD3, YBX1, ROBO3, ACACA, KLHL5, ACAP3, RIPK2, TNFAIP1, LRRC58, ZNF609, MED14, ESF1, INTS13, ACD, SCAF1, TMEM129, NCOR1, INTS14, H1-4, HMGCS1, PLEKHG4, DPYD, VPS13D, OAS3, SETD1B, ZBTB43, MKI67, PSMD14, WHAMM, BOP1, TTF2, RBBP5, HPS5, PHLPP1, SGPL1, APOL6, LZTR1, KCTD13, HCFC1, PML, RUVBL1, WIZ, DNHD1, FNDC3B, PARP8, TMEM38B, BAZ1A, ZNF514, SRP9, HPSE2, GTSE1, RAD23B, COPB1, SF3B1, HHIPL1, SLC25A1, HUWE1, UBL7, TBCD, NEDD9, TACC2, INTS2, TMED4, DHX36, BCLAF1, NFKBIZ, SLC12A2, NCOR2, SEC23B, ABL1, PNP, KPTN, ZNF592, ARFGAP3, MDN1, DCAF10, NAV1, MUC16, LRRK1, USP48, BRAP, DUS3L, NIPBL, ZC3H3, C7orf25, TRIM11, RAD54L2, CEBPB, ATXN2, RBBP6, UTP23, SLC35A2, IRF2BP1, IQCK, PTOV1, OXCT2, MCM6, PCLAF, RUSF1, SFPQ, RLIM, KIAA0930, PDPK1, ADAR, ARHGAP35, MUL1, TRIM28, CRACDL, KIFC1, BRCA1, PCDHGC3, DCAF6, ZNF865, CDC7, EDC4, TGIF2, LIMK1, DENND3, SF3B6, AHCTF1, MGST3, SAR1A, SLC15A4, ABCF2, TBC1D2B, SNX32, PSMD2, KXD1, OVCA2, OGT, FZR1, SMARCA2, RERE, SLC1A5, ASH1L, WNK3, TAF6L, ADGRB2, HIVEP2, ADD1, CRK, TKT, ZNF445, CAD, DYNC1LI1, GABPB2, XPNPEP2, ZNF451, LAMC1, NCOA6, RUNX3, SMARCE1, RFTN1, NT5C3A, CCNB1, PSMD13, CDCA8, SMYD2, TOPORS, GPHN, NBDY, RBM39, EXOC6, ELP2, ARID3B, PSME1, DHX8, SAMHD1, CLCC1, SIK1, CD99, NAE1, MON2, CDC20, MAP4K1, PNPLA6, POLA1, IQGAP1, ZNF655, PDE12, MTFR1, NDUFAF4, NSF, IFI16, MTCH1, MPG, PELP1, PHF3, MICB, BLTP2, CORO1C, BLOC1S6, PLEKHN1, CHD7, ATIC, UQCRC2, ADGRL1, NDUFB4, ATP2B1, RNF213, RAD51C, SURF1, KIN, LTA4H, PPP1R15B, B9D1, ARHGEF10L, PRDM13, NME4, ZEB1, HAPSTR1, EIF3K, TASOR2, AFG2B, ARID1A, CNP, STXBP1, HDGF, TMEM229A, SREBF2, SLX9, OGFR, ZNF831, PABPC1, KMT2D, NEURL4, EFNA5, MAP3K11, UNC119, PAIP1, ISG15, HNRNPM, KRR1, TTC21B, OMA1, GON4L, SHKBP1, SLC45A2, CDCA7, EPN2, COX7A2L, SSH1, MYOT, E2F1, PRMT2IP, ATP5MC1, IPO9, DDX54, SIPA1, PIN1, PDP1, PIGP, TOP2A, NDUFB6, ZUP1, PRICKLE2, KIF18B, AP2B1, AP3M1, NFATC3, FLNB, ADCY6, IGF2BP1, MAGEL2, DUSP11, UPF1, COL4A6, COIL, SLC26A6, TLK2, ABRAXAS2, PIWIL1, FBXO34, FAM219B, CUX1, BLTP1, OTUD5, SEC13, COPG1, SNAP47, TMEM209, C19orf53, AAMP, JUNB, ANAPC7, ALYREF, USP30, ATP2A2, POLR2E, CNNM1, HDAC6, SIMC1, OSR1, KAT6A, TRAPPC5, PRRC2A, PIK3CD, PDGFRA, COG6, HAUS8, UNK, CABLES1, CANT1, AUTS2, ODAD4, HERC2, THAP11, DROSHA, MED12, VAPA, UTP15, SP110, GPN1, PRAME, CHST14, SLC25A3, SNX11, ABL2, TUT1, QKI, MACROH2A1, IRF2BP2, NCAPG2, SAC3D1, ATXN10, MAP3K3, SARM1, SP100, ZC3H13, MGAT1, BRWD1, SMCHD1, RPL23A, HSPA14, CLEC20A, COG7, CUL3, FURIN, TBC1D15, TFG, MED24, TGFBR1, ETS1, FOXK1, POLK, DDX24, RGS20, NT5C1B, BFAR, CHAF1A, LARP4B, GTF2E1, FXR1, CFAP97, ALDOA, NDUFV2, MSC, PLEKHM2, ENOX2, PARP1, VPS8, SLC33A1, TTYH3, MIIP, FMN1, UBR5, PNPO, HSD11B2, RPL8, GCLM, DCAF11, EFCC1, SFI1, DYNC2LI1, STIM2, BHLHE40, COG4, WDR35, LTV1, SUZ12, FDPS, LMNA, ELOB, RNF114, KLF10, PARP10, NKRF, MROH1, PUM1, STT3B, UBA1, MPHOSPH10, CASTOR2, RPS2, C5orf15, NUMA1, AGRN, KMT2E, RPUSD1, KIF22, SNX17, SMC4, XRCC1, KRIT1, ANKRA2, NRDC, UBXN11, TONSL, SDCBP, HDAC4, KLC1, MRPS12, CUL7, REV1, GFOD1, CLEC16A, YAF2, PIKFYVE, FRRS1, PHF2, NRF1, ANKHD1, KATNIP, BRCA2, TCTN1, FBXO28, IRAK1, C10orf88, ASNS, SMPD1, PSMA5, CARF, ZNF687, NUBP2, PLEC, TOR1AIP2, RNF128, NEBL, CDC25A, PNRC2, ASPM, NSD2, ATP6V0E1, TNFRSF8, PDS5A, YME1L1, DDIAS, MED1, SLC27A3, CIT, RPRD1B, ACLY, ATP11B, TRIP4, BMP2K, YTHDC1, POLR2A, NUDT4, XAF1, ZFP36L1, KDM3A, PDCD11, STRIP1, UGT2A1, VIRMA, RALGAPB, FAM193B, PCBP2, CEP57L1, DNAAF10, PSMB10, MRPL33, MCL1, ECI1, NCOA1, PCBP1, CHAF1B, ATP6V1H, FZD2, CAPRIN1, GNL2, FKBP4, PRKAA1, RFWD3, NUCLEOLIN, COL5A3, ATRX, ZNF526, PPAN, TMPO, MED25, USP11, ZKSCAN2, ICE2, KLHDC2, TLNRD1, WDFY1, BUD13, PHF8, TP53BP1, MED27, ATG2A, PSMD12, ZFP91, OXR1, SEC16A, CAMKK2, BSPRY, SAP18, BCHE, SDF4, KNSTRN, RNF31, DISC1, YWHAE, SYAP1, NRBP1, TMEM256, ILF3, COPA, SRPRB, COG2, MXD1, TXNDC11, PTPN1, DDX52, SKI, BCL2A1, PPP2R2A, SLC38A10, FAF1, APPL1, UPF3A, UBE4B, RPUSD3, LIMA1, EP400, FOCAD, NDUFA8, LEMD3, SHISA5, CDC42SE1, BRIX1, HNRNPA0, BAZ1B, ALOX15B, TJAP1, ATM, DCAF8, ACSS3, TNRC18, PLCG1, FHIP2B, ERH, RELB, SRSF10, CDT1, SHLD1, C1QBP, SRSF9, HGH1, STN1, PIP5K1C, MPHOSPH8, CLPTM1, SPECC1L, DICER1, FBXO46, RSL1D1, PRRT3, RHOBTB2, PRR12, SMC3, TBCE, HSPBP1, EFTUD2, NEK2, ARID1B, THRAP3, HLA-G, WDR19, FASTKD3, TRIP10, CTNND1, CTSA, ICAM1, ARID4A, TTC1, FBRS, SF3A1, RPL3, LIG1, DDX39A, MYSM1, LUZP1, FARSA, EP300, SMC1A, ANAPC1, TCF19, RTKN, USP37, TERF2IP, TULP4, KMT2A, EIF4H, ANGEL1, VARS1, RAI1, NFYA, FASN, SEC31A, CCDC24, CSRNP2, TJP3, RPL7, ERLEC1, CIPC, WDR18, ADAT3, CHTF8, UBE3C, TSC2, TTC7B, CLSTN1, CHAMP1, ZNF316, NBAS, PDLIM5, QSER1, NUDT14, ERCC6L2, HPS4, RAN, NOSIP, RANBP2, DUT, DDHD1, MAD1L1, NUP35, ADNP, HAUS6, ABCF3, CEP170, MAGED4, MGRN1, TPX2, FNDC1, KDM3B, KIF20A, SRRM2, PHGDH, NAV3, KIF20B, PSMC5, RSL24D1, PDCD7, PRIM2, SP1, CROCC2, APEX1, SH3BP1, CEP250, NBEAL1, LRSAM1, NSD1, TRRAP, ATAD2, RABIF, ARHGAP31, ZFC3H1, SGSM3, MLIP, INTS11, AREL1, PSMB1, MICU2, SLC12A4, ZNF532, ZNF428, POLR2B, USP4, NUP210, COX6C, KIF3C, VPS41, GNPAT, SAMD1, SBF1, NTHL1, UBAP2L, GUF1, ARHGEF11, TFDP2, TYSND1, DSC1, PCSK4, CHMP7, ZBTB38, FARP2, SLTM, CAP1, NOL9, PRPF38B, ARHGEF12, NUP93, FIGN, RHBDD2, OST4, MCM3, CEP104, FBL, CTNND2, SOCS5, PLRG1, CLK3, HLA-A, TRAPPC11, TBC1D10B, PQBP1, MRTFB, POLD1, ALKBH6, COMMD4, HERC3, SCAP, ZNF202, ACSL4, ZNF121, MAVS, IKBKB, IFT172, ZNF385A, SSR4, RAPGEF6, MBD4, PALB2, INPP4A, ZC3H15, RPP38, PLEKHG2, ATP1A1, MTPN, IMPDH2, DENND6A, TNS1, OTUD7B, TKFC, FEZF1, PGP, COMMD7, XRCC5, SRCAP, POLE, CDC40, MAP4, CLPX, GMPPA, KIF5B, CUL4A, REPS2, ARID2, KIDINS220, DGKQ, VEPH1, STRN, CPSF2, SLC75A1, DOCK6, SIN3A, RPL32, SCRIB, ANKLE2, TRIM25, BMI1, IER5L, MAN2C1, TCOF1, PSRC1, ATRIP, IST1, ANXA7, NCAPG, SF3B3, NOC3L, PLD6, UGDH, INTS12, TFDP1, IMP3, RBP5, ZNF770, THUMPD3, ATF6, KDM5B, MYO1C, ZNF638, ELL, DZIP3, ETV4, ZC3H7A, JRK, ALPK2, REPIN1, LDB3, PPARGC1B, CLTC, FOSL2, ZFTRAF1, METTL3, ATP5IF1, CDK13, RP9, GPR137B, CHCHD1, FAM168A, EIF4E1B, ADAMTS7, EIF3E, AMACR, BBS5, NDUFS2, KIF14, LONP2, ST3GAL5, RPLP2, EIF3D, DNLZ, EMC1, STK3, DHODH, MORC2, SKAP2, KNOP1, MTNAP1, REEP4, KIAA1549, GPATCH8, CACNA1C, PTBP1, SMS, PSMG4, SPAG9, CKAP2, PDXK, ATP10B, MPO, EMG1, RAPGEF2, LCA5, PPP4C, BLTP3A, TNKS, NAT10, B3GNT2, GMIP, BAZ2B, LSM14B, ZMIZ1, PREX2, PIGS, CIB1, ATP6V1C1, DNAJC8, FSBP, ITPR3, MIEF1, CACNA1G, ATP5MC2, GNL3, ISOC2, SMC5, KIAA1549L, AURKA, ATRAID, CABIN1, RBM38, PHACTR4, TRPC4AP, LENG8, BIRC6, MYH10, NICN1, CAMTA1, RPS11, EIF2A, DUSP4, GNAS, CCDC34, DHRS13, GPAA1, GOSR1, MAGEF1, GREB1, PBRM1, YY2, AMMECR1, SCAF11, MBTPS2, PGAP6, UPF2, TRAF3IP2, EXOC8, CSPG4, ABHD14B, FRMD4B, NSL1, ISOC1, SPIRE1, AIMP2, WSB2, NT5DC1, SLC26A9, DTL, AGGF1, OR51B6, RASSF3, CNOT12, NR1D1, ADPGK, MDC1, PRMT7, RRM1, DRG2, HLA-C, MASTL, SLC24A1, STARD8, TULP3, ZFAND3, EFNA4, PLD1, ZNF362, DHFR, NFYC, SMC2, ANK2, SUB1, UBE2Z, SUV39H2, TPCN1, HMCES, C6orf120, PLAA, WDR90, NUP188, ACSL1, LRRN2, KTN1, ROBO1, SETX, TMEM39B, CLCN3, RRP7A, MUC19, SFMBT1, COPE, CPNE3, ATPAF1, CPA5, DOCK8, FOXJ3, RRM2, PPP4R3A, ARHGAP21, WDR83, ABR, TAS2R16, SCD, FRY, TAGLN2, VPS11, TCF25, NCOA3, PA2G4, CCT4, PUS7, WIPF1, AKAP10, ITGAV, FUCA1, CNOT1, PHKA2, MFSD12, ADIPOR1, VCPIP1, MAST2, BUB3, TRIM29, VPS16, HCFC1R1, CAND1, PHB1, MPC2, RACGAP1, ZFP36L2, ZNF613, SORL1, ACSL3, KCTD10, SAMM50, EXOSC4, RNMT, ATXN2L, ATP6AP1, KDM5A, RPL27, STAU2, WDR44, APBB1, GEN1, SPRTN, SH3BGRL, TRIM23, TOMM34, DIAPH3, LRBA, RPL13, SLC25A46, MDH2, PRR14L, FLNA, COX4I1, NSUN2, RPN1, NUP214, UBAP2, YJU2, ADAM9, CORO7, ENC1, RNASEH2C, POLR3E, UBR3, DAZAP2, RANBP10, LYRM1, TRAF7, MACF1, PRCC, NEDD4L, CACNA1I, GOLGA4, UQCC4, PPIL2, SH2B3, ATP6V1B2, HSD17B4, MTMR1, GRHPR, ILRUN, FASTK, PTPN23, PNRC1, RPL28, ISG20L2, USP54, LGALS3, FBXL6, ARHGEF40, BRD9, YARS1, DDB1, FAM149A, SETMAR, TXLNA, IGBP1, TBC1D1, ZNF850, INTS7, CPSF3, ARHGEF1, DCAF7, ASXL1, TOPBP1, RPS6KC1, ERC1, RBM10, ALG9, UTRN, TRIL, PSMA2, ADAMTSL3, CTH, EPM2A, SAFB2, TTC3, U2SURP, TRIO, GGCX, EFR3A, HELLS, MCM7, DBNL, MDH1B, FANCE, TCERG1, EGR2, UXT, PAF1, CSTF2, KLHL38, NUP133, VIT, HERC4, CKAP5, NAV2, LMF2, NUSAP1, SF3B2, DENND1A, PIGO, PIGF, DYNC2I2, LPCAT4, EXOC4, HERC1, TTC12, EPPK1, ZSWIM8, G3BP2, LATS1, BTBD2, DNPH1, MAP3K1, AKT2, XPOT, PLXNC1, VPS39, TMED3, PSMD4, SWSAP1, PRKAR1A, PPIG, RAD51AP1, GATAD2A, MIB1, H1-10, FOXE3, DCP1A, MIB2, BICD2, CDC27, GPRIN1, TCEANC, MAP7D1, E2F7, MIDN, HECTD1, ZC3HC1, RANBP9, PIK3C3, FCSK, TRIB1, CRTAP, NIPA2, ZNFX1, OR11H7, ITPA, LMAN2, CCDC12, TRIOBP, ATXN3, NAMPT, NUP107, KMT2B, MCM8, CCDC117, ETV5, HCN3, OR1S2, CEP350, MYC, LUC7L3, TANK, PPP1R9B, TPGS2, RUBCN, RALGAPA2, RFXANK, TXNIP, GIGYF2, RPS16, COMT, VPS53, DHCR7, TCEA1, CCT6A, RPP21, ENDOV, PIGX, CELSR2, ASXL2, ESYT1, QTRT2, LAMP1, WDR3, SLC52A2, MRPL55, ASCC2, RFT1, MAP2K7, MICU1, RPL36, TMEM179B, MGAT4B, FYTTD1, IDH1, AP5M1, CEP68, LYPLAL1, BUD23, TTC8, CFAP298, AKAP13, MIEF2, APOL1, VIM, RAD1, NSFL1C, ZC3H12D, HIF1AN, LAMTOR2, KDM1A, RRAD, TROAP, MRPS7, ZNF385C, RGS12, PAK2, MYO1B, ASPHD1, CAPN10, KMT2C, CAT, EXO1, ZAN, IFT140, MTR, TTN, APBB2, METAP2, COL6A3, MTERF1, TYMS, APBA3, DCAF5, SLC25A32, WAPL, CNOT2, CLIP1, SLU7, YTHDF2, HIF1A, GGN, NUFIP1, EVC, SECISBP2L, LAS1L, NOL11, FTSJ1, ZMYND11, SMCR8, VCL, PTPA, MAP1B, KBTBD2, TOP6BL, PODXL2, SDF2, RRP12, FDFT1, PFAS, ORC3, GRWD1, TP53BP2, GGA1, AQP11, FAM193A, TPR, HSF2, GTF2F1, VCP, EIF4A3, CHPF, JMJD8, DHRSX, PARP14, DHX16, ANKRD52, ANKRD11, PSMC2, NVL, MARCHF7, MPRIP, EIF3G, PGBD1, SUPT6H, INPP4B, ZBTB33, KLHL8, ANLN, MFN1, NSD3, LBR, FAM161B, RASA3, CCSER2, GAMT, ATG4B, EIF2B4, ATP1A4, NUMBL, CCDC66, FEN1, E2F6, CAMK4, TNKS2, TOMM20, ZMYND8, EEF1D, RHOF, DNMBP, MBIP, CHRNA5, GNPNAT1, SKIC2, KAT2B, SCAND1, DDR1, EIF4G1, MRPL34, WBP11, RLF, DCBLD2, HACL2, EIF3A, NPM1, EIF4G2, ATRN, ITPK1, DOCK4, GSTK1, DCAF15, PCNP, SHQ1, SMARCA5, PLEKHM1, MX2, ANAPC16, FREM2, RNH1, ADNP2, PYCARD, EMSY, PPRC1, AURKAIP1, YTHDF1, MVB12A, LENG1, SUN2, HMGB3, HDAC5, CNTNAP1, AASS, ARID3A, ANKRD40, PCSK1N, RSBN1L, MYO1E, KMT5A, GHDC, RIN1, ARHGEF17, ARF6, USF2, HMBS, PAQR4, SNRNP200, NRP2, METTL13, EIF4B, PRPF19, TDP1, USP6NL, CTSD, ZNF414, ARLN, PSMD3, ZZEF1, FOXK2, DDX31, ZC3H7B, AQR, AAAS, CEP170B, PIK3R2, MAGED2, DHDDS, ADAMTS1, TMEM214, RRP1B, WASL, POLQ, HOXB4, SHOC2, CDC25B, SCRT1, AKIRIN2, RASSF1, NBEAL2, SMC1B, MPPE1, SETD5, GAPVD1, TMEM164, PPAT, INTS1, BBS1, DGAT2L6, PATL1, FUNDC2, UBTF, CDC23, KPNA2, SMAD4, DDX21, CSDE1, HAGH, BRIP1, CDCA2, RETSAT, FUZ, ESPL1, ADGRV1, MEF2D, PIGK, GJE1, BLCAP, PRAG1, INCENP, TEPSIN, ZAR1, YTHDF3, ATF2, TLN2, ATG4D, PRPF40B, WIPF2, DEGS1, WARS1, PUSL1, LRRFIP1, SDAD1, RYR3, FBXO7, NOL6, RPS19BP1, DDX5, AMOT, HTR7, KNL1, BAHD1, SIRPA, CCNA2, ATP5PB, KPNB1, ZNF512B, ANKRD17, USP32, DOCK7, TNPO1, CCNDBP1, ARL17A, TYW2, EEF2, PNPLA8, IDI1, TK1, DCTN1, UNG, MED23, LGALS8, SNX2, DHCR24, NUP153, DYRK4, UBL3, PSMB8, YBX3, GPSM3, FRYL, RAB11FIP4, RP1L1, MAML1, RWDD2B, RNF139, UBE3B, SND1, UBN1, RIOX1, PAXIP1, UBXN4, BUB1B, TBC1D25, COP1, PHF20, FHOD3, EPRS1, CKS2, MNAT1, RMDN2, UEVLD, SLC46A1, RPS3A, PUM3, FAM117A, RABGAP1L, TNIK, ARMC9, TSPYL2, EXOC2, LCMT2, ATN1, ARPC2, CTNNB1, DHX33, KANSL1L, DENND4B, MYLK, LRCH3, CPLANE1, NFATC2, SART1, SOX1, FHIT, ARK2N, ZFR, CCDC186, RFC1, SMYD3, ZNF177, HES1, UBXN2B, PLS3, NAXE, SNAPC4, HAT1, KANK3, TSLIG3B, MBD2, CHD8, EIF3B, NDRG3, MAPRE1, NDOR1, DST, TSLIG3C, EXOSC5, SPTLC1, KAT2A, STRADA, E2F4, QRICH1, AKR7A2, USP15, ZNF827, EIF2D, KLHL7, SLC1A4, ZC3HAV1, DNAJA1, LGALS1, MTDH, IL16, DONSON, TMEM127, HJURP, SIRT7, SGTB, TM7SF3, PRC1, PPL, NDUFAB1, RALY, MTF2, TLN1, ARRDC1, NOP16, LCOR, NCBP1, GAB1, RNF187, ZNF549, SPTAN1, PSMC4, SZT2, CDR2, ELF4, MED7, ALDH16A1, GTF2H3, AHCYL1, TENM2, NLN, BRPF1, PSMG2, IMPA1, ADRM1, LRRC4C, MAZ, MRPL3, IGF2R, LARS1, ZYX, H1-5, MXD3, SZRD1, SREBF1, HDLBP, XAB2, FRMD8, APC, RPRD1A, CEP295, HECTD4, RPL5, DDOST, PYM1, COPS3, KANK2, TRAPPC4, HADHA, FAM91A1, TXNL1, ILKAP, KREMEN2, CCDC18, MORF4L1, PAQR8, HLA-DPB1, ZNHIT6, PCNA, ATP6V1F, ZNF281, EIF4G3, RNASEH2A, TRMT61A, OTUB1, AMD1, YIPF4, BAP1, NKAP, GPR108, DDX18, ZBTB6, G3BP1, CHURC1, MAFG, BAG6, DEPDC5, SLC66A1, EHBP1, PLOD2, SYMPK, FAM219A, OAS1, KBTBD13, CCDC124, TUBGCP4, GRK2, MTCL2, HNRNPUL2, DDX42, ARCN1, MAST1, C8orf82, RAB8A, VRK1, SLAIN2, RAD18, RPL10A, TECR, MYCBP2, MCM4, SPEN, INPP5B, ANKZF1, TRIP12, DOP1B, KANSL1, EXOSC10, TRMO, HAX1, DNAH12, OGA, IVNS1ABP, SH3BP5, ZDHHC8, SFSWAP, PXK, B4GALT3, R3HCC1L, ITCH, TWF2, PPP1R18, IFI27L2, VPS18, MCM5, RIMS3, C4orf36, CSNK2B, IDE, NCK2, PUM2, PSMD6, EYA1, SEC24C, OSMR, NOP56, HELZ2, KRABD3, NDUFA11, GNPTAB, PLEKHA2, FBXL4, LURAP1L, HP1BP3, TUSC3, NDUFAF1, RPSA, TMEM177, SACK1D, RAVER1, IRS2, TOM1, HLA-B, PTPN18, TAF3, CHPF2, NCOA2, MFF, FSIP2, NDUFA6, CCDC110, SCARB1, TOM1L2, APMAP, PRIM1, GNE, NHLRC3, NDC80, COG1, ENKD1, CNOT9, SLF2, YLPM1, TRAPPC12, SMG7, SYNJ1, LIN54, NEMF, WDR48, INPP5E, DSN1, PNPT1, SCRN2, WBP2, IGFBPL1, PLEKHA3, REXO1, RNF5, BPNT2, TIMM17A, SEC24D, KDR, ZNF326, IK, PPP2R3B, STAU1, CCNE2, SS18, FOXJ2, PABPC4, ZC3H11A, DYNC1H1, WDR11, SSR3, API5, COASY, PSMD8, SNX8, LRRTM4, EYA3, TMED9, NSUN5, PSMA4, TBC1D5, LRRC20, TTC5, CNPPD1, ZMYM3, ACTR3, STX4, CMTR1, ARFGEF2, PKM, SPATA31D1, NFATC1, BAG3, RPP30, RHOT2, COPB2, GLCCI1, PBXIP1, WDTC1, SNX1, MTM1, HYCC1, ARAP1, POP1, ERAL1, IPO7, ZIC4, NOP14, POLR3A, RRP15, CARS2, NIFK, SUPT4H1, SIK2, ABHD6, DNAJB14, SON, B2M, DHX38, CCDC93, EPC2, AFF4, TUBGCP5, MT-ND6, RPL14, COQ2, IRX3, NAGLU, CBX6, SOX4, PHKG2, DHX9, JOSD2, NONO, CEP78, STK11IP, ZBTB21, GHITM, BIN3, ANKRD30A, PPP2R3C, NOLC1, PACSIN2, GLS, PRRC2C, CISD3, HINT1, PSMB4, ABI3BP, PRPF4, ARHGAP42, PRRC2B, OS9, ELAVL1, IQGAP2, AGPS, CCDC141, PSMB7, CHD6, FLII, PAPLN, RBM19, HMG20B, PCNX1, ACKR2, IFT25, MAD2L1, MSH6, RTTN, CEP97, USP31, MTREX, XRN2, CBX8, CDK5, THADA, CREB3L2, TIAL1, C9orf85, DIS3L2, SMTN, CERCAM, GTF2E2, MTHFD1, USP22, LPXN, NOL7, TOP2B, SORBS2, RPS6KA5, TMEM200C, RPN2, RING1, GPR37L1, SHMT2, TRIR, PPP1R15A, ZFAND5, RREB1, MCM3AP, GPS1, UBA7, SPATS2, TCP1, PRR11, SKIC8, SEMA4F, CHMP5, PHPT1, VPS13A, POLR1A, DNAAF2, ITIH6, CPTP, GPAT4, AHNAK, CTDP1, RPL31, COL13A1, MTHFD2L, KDM4B, DNAAF5, TARM1, GMNN, GTF3C1, APOBEC3H, GLTPD2, DCTN4, GMPS, WAC, NUP155, ATG16L1, FLCN, C21orf91, RNF19B, SCN10A, HTR3E, WDR77, DIDO1, CCT8, PSAT1, CBLB, SPTBN1, TBC1D22A, EED, USP24, MXD4, PSMG1, PPP6R1, TSEN34, AMBRA1, NFX1, INTS9, PRDM2, DLC1

Column: mmc9.xlsx-uniprot-ABCB5_RA957_peptide-PG_Genes
Caption: Supplemental Table S9
Genes (272): TCOF1, ETV4, DHX33, GTF2A2, RAB11FIP5, ZFP36L1, NOP16, INTS1, NIPBL, NBEAL2, PLRG1, CBLB, GATAD2A, GDF15, MRPS18A, ALG9, PTPN1, HLA-A, PDZD11, DYNC2I2, NDRG3, KIF22, ATXN2, SLC67A1, ATP2B1, PSMD3, DEGS1, ZFTRAF1, NPAT, DMD, COPB2, PSMA4, NFYA, OSBPL8, TBC1D10B, EP400, MYC, MAPRE1, SLCO5A1, MED1, KREMEN2, EIF4G3, RUNX3, ASH1L, MN1, ZNF414, RPL27, RUBCN, COPA, CSTF1, LYPLAL1, ACTR3, ZC3HAV1, AURKB, YWHAE, IVNS1ABP, GLS, ATXN2L, CHD4, RIF1, TIMM17A, PSMD14, EIF3F, PRRC2B, XAB2, FBXO28, MKI67, RAI1, IMPACT, XRCC5, HGH1, YTHDC1, DSN1, SCARB1, STAM, RNF19B, HNRNPK, SHLD1, DST, JUNB, UBAP2L, ENC1, PHB1, OR51B6, CAD, NONO, DICER1, UBAP2, NT5DC1, HSPBP1, SRP9, UBR5, OVCA2, ANKLE2, PRR7, PSMB5, DAAM2, KDM1A, FLNB, SNAPC4, LAMA4, HAPSTR1, PCNA, API5, TAF3, SUPT4H1, SDAD1, HEY1, VPS13A, PTPN14, CLPTM1, MTM1, NUP133, COX4I1, PIGS, ZC3H7A, RABGAP1L, TCERG1, SGK1, TNKS2, FDPS, HLA-C, ARID1B, UGT2A1, TBC1D22A, THAP11, CLSTN1, HLA-B, POLR2B, POLDIP3, IDI1, SYNRG, CLCN7, FHOD3, YBX1, RBBP6, IQGAP1, BUB3, FLNA, RBM38, LRRK1, PIGR, UBXN4, RHOT2, PSMA5, LPCAT4, TAGLN2, CEP57L1, MIF4GD, FEN1, SHMT2, MIB1, SPTBN1, EWSR1, PALM2AKAP2, COG4, NDUFAF7, ZNF598, CPA5, SHKBP1, ATN1, DIAPH3, EMSY, UTRN, SS18, NCBP1, PDPK1, PTBP1, TLN2, GRHPR, MAVS, SKIC8, ATP5F1B, ZNF514, BSPRY, KNL1, NAA20, KCTD13, RPP30, SCN10A, DCBLD2, NAV2, CCT4, ADAR, XPNPEP2, NFKBIL1, TOMM34, IQCH, EIF4A3, AKIRIN2, AFF4, EIF3E, PPAN, B3GNT2, SRRM2, LYRM1, RPLP2, MAP4, ERH, ATP2A2, CDK13, KMT2C, CHAF1A, C21orf91, SNX8, ETS1, HUWE1, RPL5, PRDM13, GMPS, POC1A, DNAJC7, EP300, COX6B1, SIK2, EXOSC4, SETD5, MAP7D3, ARFGAP3, RLF, EYA1, GNL3, NOP56, HNRNPM, NOSIP, FHOD1, LGALS1, SIN3A, KLHL15, BAHD1, APOL1, SOAT1, FASN, MIDN, LCMT2, MYO1C, YTHDF2, FECH, FANCE, GMIP, B2M, BIRC6, PRCC, TRAPPC12, ACBD3, OSGIN1, CHD3, NCK2, NOP53, COX7C, TBC1D10A, HAT1, HES1, BHLHE40, KRR1, CLEC20A, TNFRSF8, PARP14, RHBDD2, LIMA1, ZNF532, AUTS2, EXOC5, RACGAP1, KIF18B, CLIP1, SND1, FOXJ3, PRMT7, NDUFA11, PTMA, ELF4
